Paper: PMC11187134
Gene lists read by software from the paper's tables and supplementary files (Rummagene). Names were converted to human gene symbols, whatever the organism studied; row order is not kept.

Column: 41598_2024_61679_MOESM2_ESM.xlsx-Sheet1-Gene; 41598_2024_61679_MOESM2_ESM.xlsx-Sheet3-id
Genes (24): ACTB ACTN4 CAPZB CD2AP DSTN FLNA FLNB GYS1 INF2 IQGAP1 LRPPRC MYH10 MYH9 MYL6 NCKAP1 NDUFA11 NDUFS1 NUBPL OXSM PDLIM1 RPN1 SLC3A2 SLC7A11 TLN1

Column: 41598_2024_61679_MOESM2_ESM.xlsx-Sheet2-Unnamed_0
Genes (8): CFD DDIT4 GAPDH IGFBP3 LTBP2 MPDZ MYADM PROK1

Column: 41598_2024_61679_MOESM2_ESM.xlsx-Sheet4-symbol
Genes (831): A2M ABCA8 ABCB1 ABCC9 ABI3BP ACACB ACOX2 ACSF2 ACSL4 ACTA2 ACTC1 ACTG2 ACTN1 ACTN4 ADAM19 ADAM22 ADAMTS1 ADAMTS8 ADAMTS9 ADAMTSL3 ADCY3 ADCY5 ADRA1A AEBP1 AFAP1L2 AHNAK AHNAK2 AHR AKAP12 AKAP13 ALDH1A2 AMACR AMOT AMOTL2 AMY1C ANGPT1 ANGPTL1 ANGPTL2 ANKFY1 ANO1 ANO5 ANO6 ANPEP ANTXR1 ANTXR2 ANXA1 ANXA2 ANXA6 AOC3 AOX1 APOBEC3C APOL1 APOLD1 ARHGAP10 ARHGAP20 ARHGAP23 ARHGAP5 ARHGEF17 ARHGEF2 ARHGEF6 ARSJ ASAP1 ASB2 ATF3 ATG9A ATP1A1 ATP1A2 ATP1B1 ATP2A2 ATP2B4 AVPI1 AXL B3GNT9 BBX BCL2 BCL9L BHMT2 BIRC3 BMP7 BOC BOLA2 BST2 BTG2 C1QTNF1 C1QTNF7 C1R C1S C3 C7 CACHD1 CACNA1C CACNA1H CACNA2D1 CALD1 CAP2 CAPN6 CASQ2 CAV1 CAV2 CBX7 CCDC3 CCDC69 CCDC80 CCL2 CCL21 CCND2 CD177 CD248 CD40 CD44 CD74 CD93 CDC42BPB CDH11 CDH3 CEACAM1 CEBPZ CERCAM CERK CES1 CFB CFD CFH CFL2 CFLAR CFTR CGNL1 CH25H CHD9 CHRDL1 CHRDL2 CHST3 CKM CLASP1 CLDN1 CLIC4 CLIC6 CLIP3 CLU CMIP CNN1 CNN2 CNN3 CNOT1 CNTN1 CNTNAP1 COCH COL14A1 COL15A1 COL16A1 COL17A1 COL1A1 COL1A2 COL3A1 COL4A1 COL4A2 COL4A6 COL5A1 COL5A2 COL6A1 COL6A2 COL6A3 COL8A1 COL8A2 CORO1C CP CPA3 CPA6 CPAMD8 CPXM1 CPXM2 CRABP2 CRISPLD2 CRYAB CRYBG3 CSF1R CSPG4 CSRP1 CTSB CX3CL1 CXCL17 CXCL2 CYBB CYBRD1 CYP27A1 CYP3A5 CYP4B1 DAAM2 DACT1 DACT3 DAPP1 DCBLD2 DCHS1 DCN DDIT4 DDR2 DEFB1 DENND4C DENND5A DES DIO2 DKK1 DKK3 DLC1 DLG5 DLL1 DLX1 DMD DNAJB4 DNAJB5 DNAJC15 DOCK11 DPT DPYD DPYSL2 DPYSL3 DSC3 DST DUOX1 DUSP1 DUSP19 DUSP3 DUSP5 DYNC1H1 DYNC1I1 DYNC1LI2 DYSF ECM2 EDIL3 EDNRA EDNRB EFEMP1 EFEMP2 EFHD1 EFS EGR1 EGR2 EGR3 EHBP1L1 EHD2 ELF1 ELF4 ELN EMILIN1 EMP1 EMP3 ENO2 ENPP2 EPAS1 EPB41L2 EPHA2 EPHA3 EPHB6 ERRFI1 ETS1 ETS2 ETV5 F2R FABP5 FAIM2 FAM107A FAM13B FAM169A FAT4 FBLN1 FBLN2 FBLN5 FBN1 FBXO32 FCER1A FCHSD2 FERMT1 FERMT2 FGD5 FGF2 FGF7 FGFR1 FGFR2 FGL2 FHL1 FHL2 FHOD3 FILIP1L FLNA FLNC FLRT3 FMO2 FN1 FNBP1 FOS FOSB FOXC1 FOXF1 FREM2 FRMD6 FST FXYD6 FYCO1 FZD7 GABRE GABRP GAS1 GAS6 GATA3 GBP1 GBP2 GBP4 GEM GFPT2 GJA1 GJC1 GLI3 GNAL GNAO1 GPC6 GPM6B GPRASP1 GPRC5B GPX2 GPX3 GPX8 GRK5 GSN GSTM1 GSTM2 GSTM3 GSTM5 GSTP1 GTPBP6 HEG1 HEPH HHIP HLA-DOA HLA-DPA1 HLA-DRB5 HLA-E HLF HMCN1 HMG20A HMGCS1 HOXD10 HOXD13 HPN HPSE2 HS3ST3A1 HSPB6 HSPB7 HSPB8 HSPG2 HTRA1 ID1 ID3 ID4 IER3 IFI16 IFITM1 IFITM2 IFITM3 IGFBP3 IGFBP4 IGFBP5 IGFBP6 IL18 IL33 IL7R INMT INPP1 INPP5D IQGAP1 IRAK3 IRS1 ISL1 ISLR ITGA1 ITGA2 ITGA3 ITGA5 ITGA7 ITGA8 ITGA9 ITGB1 ITGB3 ITGB4 ITGB6 ITIH5 ITPR1 ITPR3 ITPRIP ITPRIPL2 JAM2 JAM3 JAZF1 JPH2 JPH4 JUN JUNB KANK1 KANK2 KCNAB1 KCNJ8 KCNK3 KCNMA1 KCNMB1 KCTD9 KIAA1210 KIT KLF5 KLF6 KLHL5 KLK15 KRT13 KRT14 KRT15 KRT17 KRT19 KRT23 KRT4 KRT5 KRT7 LAMA2 LAMA4 LAMB1 LAMB2 LAMB3 LAMC1 LAPTM4B LAPTM5 LAYN LCN2 LDB2 LDB3 LEPR LGALS1 LGALS3BP LHFPL2 LIMS2 LMCD1 LMO3 LMO4 LMOD1 LPAR1 LPIN1 LPP LRCH2 LRP1 LSAMP LTBP1 LTBP2 LTBP4 LTF LUM LUZP1 MACF1 MAGT1 MAMDC2 MAML2 MAMLD1 MAN1A1 MAOB MAP1A MAP1B MASP1 MAT2A MATN2 MBNL2 MCAM MED12 MEF2C MEIS1 MEIS2 MESP1 MET MFAP4 MFGE8 MID1 MITF MKX MMP14 MMP2 MMP7 MMRN1 MOXD1 MPDZ MPP2 MPRIP MR1 MRC1 MRC2 MRGPRF MSMB MSN MSRB3 MX1 MXRA5 MXRA7 MYADM MYCBP2 MYH11 MYH9 MYL9 MYLK MYO9A MYOCD MYOF MYOM1 NAV2 NCAM1 NCOA3 NCOA7 NDE1 NDRG2 NEFH NELL1 NELL2 NES NEXN NFASC NFAT5 NFE2L1 NHSL2 NID1 NID2 NLGN3 NME1-NME2 NOTCH1 NPR2 NR2F1 NR4A1 NR4A2 NR4A3 NRP2 NT5E NTN4 NUAK1 NUDT8 OGN OLFM4 OLFML1 OLFML2A OLFML3 OPTN P2RX1 PAGE4 PALLD PAM PAMR1 PAPSS2 PARVA PBX1 PCDH10 PCDH17 PCDH18 PCDH7 PCDHGC3 PCOLCE2 PCP4 PCP4L1 PDE4A PDE5A PDGFC PDGFD PDGFRA PDGFRB PDK4 PDLIM1 PDLIM3 PDLIM7 PDPN PDZRN4 PFKFB3 PFKP PGM5 PGR PHLDB1 PI15 PI16 PIGR PIGY PIK3R1 PJA2 PKD1 PKD2 PKP1 PLCL1 PLCL2 PLEKHA2 PLEKHO2 PLN PLP2 PLS3 PLSCR4 PLTP PLXDC2 PMP22 PODN POLR2A POPDC2 PPP1R12B PPP1R14A PPP1R3C PRDM8 PRELP PRICKLE2 PRKCA PRKCB PRNP PROK1 PROM1 PRRG4 PRRX1 PRTFDC1 PRUNE2 PTGDS PTGER2 PTGFRN PTGIS PTGS1 PTGS2 PTN PYGM QSOX1 RAB23 RAB31 RAB34 RAB9B RAI1 RARRES1 RARRES2 RASD2 RASL12 RBMS1 RBPMS RBPMS2 RCAN2 RECQL RERG RFTN1 RGL1 RGN RGS1 RGS2 RGS7BP RHOB RND3 RNF150 ROBO1 ROCK2 ROR1 ROR2 RORB RPRM RSPO3 RUSC2 S100A16 S100A6 S1PR3 SACK1D SAMD4A SAMD9L SATB1 SCARA3 SCGB1A1 SCNN1A SCNN1G SCRN1 SCUBE2 SDC4 SEC24C SELE SEMA3D SEMA3E SEMA5A SERPINB1 SERPINB11 SERPINB5 SERPINE1 SERPINF1 SERPING1 SETBP1 SFRP1 SFRP2 SGCA SGK1 SH3PXD2A SH3PXD2B SHROOM4 SIRPA SLC12A4 SLC14A1 SLC16A2 SLC16A5 SLC24A3 SLC2A3 SLC2A5 SLC46A3 SLC5A8 SLC8A1 SLCO2A1 SLCO2B1 SLFN11 SLFN5 SLIT2 SLIT3 SLITRK6 SLMAP SMAD3 SMG6 SMOC1 SMTN SNAI2 SNCAIP SOCS3 SORBS1 SORL1 SPARC SPARCL1 SPEN SPIRE1 SPOCK3 SPON1 SPRY1 SPRY2 SPSB1 SPTAN1 SPTBN1 SRD5A2 SRPX SRRM2 SSPN ST6GALNAC2 STAC STARD8 STC1 STOM STOX2 SULF1 SULF2 SVIL SYDE1 SYNE1 SYNM SYNPO2 SYT11 SYTL4 TACC1 TAGLN TAOK1 TBC1D1 TBC1D2B TBL1X TCEAL2 TCF21 TCF4 TCF7L1 TFCP2L1 TFF3 TGFB1I1 TGFB2 TGFB3 TGFBI TGFBR2 TGFBR3 TGM2 TGM4 THBS1 THBS2 THSD4 TIMP1 TIMP2 TIMP3 TIPARP TLN1 TMEM106A TMEM119 TMEM47 TMLHE TMOD1 TNC TNFAIP2 TNFAIP3 TNS1 TNS4 TP63 TPM1 TPM2 TPSAB1 TRIM22 TRIM29 TRPC1 TRPC4 TSHZ2 TSHZ3 TSPAN18 TSPAN2 UBA7 UBE4A UBR4 UNC5B UPK1A VAMP7 VANGL2 VCAM1 VCAN VCL VPS13C VSIG2 VTCN1 VWA5A VWF WFDC1 WFDC2 WIF1 WNK1 XPC ZCCHC24 ZEB1 ZEB2 ZFP36 ZFP36L1 ZFP36L2 ZMAT3 ZNF185 ZNF423 ZNF486 ZNF516 ZNF532 ZNF593 ZNF750 ZNF827 ZRANB1 ZYX

Column: 41598_2024_61679_MOESM2_ESM.xlsx-Sheet5-symbol
Genes (252): ABCA8 ACTA2 ACTG2 ACTN1 ADAMTS9 AHNAK AHR ALDH1A2 ANGPT1 ANGPTL1 ANO6 ANPEP ANTXR1 ANXA1 ANXA2 AOC3 AOX1 ARHGAP10 ARHGAP20 ATF3 ATP1A2 ATP2B4 BHMT2 BIRC3 BOC BTG2 C7 CACNA1C CALD1 CAP2 CAV1 CCDC69 CCL2 CEACAM1 CES1 CFB CFLAR CHRDL1 CLIC6 CLU CNN1 CNN2 CNN3 COL1A1 COL1A2 COL3A1 COL5A2 CPXM1 CRISPLD2 CRYAB CSRP1 CTSB CXCL2 CYP27A1 DCBLD2 DDIT4 DDR2 DES DLL1 DNAJB4 DNAJB5 DPT DPYSL3 DSC3 DST DUSP3 DUSP5 DYNC1LI2 EDNRA EFS EGR1 EGR2 EGR3 EMP1 EPHB6 FAIM2 FAM107A FBLN1 FERMT1 FERMT2 FGF2 FHL1 FLNA FLNC FN1 FOSB FOXC1 FREM2 FRMD6 FXYD6 GBP1 GBP2 GPC6 GPM6B GPX3 GSTM1 GSTM2 GSTM3 GSTM5 GSTP1 HHIP HLF HPSE2 HSPB6 HSPB8 HSPG2 IGFBP3 IGFBP4 IQGAP1 IRAK3 ISL1 ITGA1 ITGA5 ITIH5 JAM2 JPH2 JPH4 JUN KCNAB1 KCNMA1 KCNMB1 KCTD9 KIAA1210 KIT KLF5 KRT14 KRT15 KRT23 KRT5 LAMB2 LAMC1 LAPTM4B LCN2 LMO4 LMOD1 LPAR1 LPP LRCH2 LTBP2 LTBP4 LTF MAML2 MATN2 MEIS1 MEIS2 MKX MMP7 MPDZ MSMB MYADM MYH11 MYL9 MYLK MYOCD MYOF NDRG2 NEXN NR4A1 NR4A3 NUAK1 OGN OLFM4 OLFML1 OLFML3 P2RX1 PAGE4 PALLD PAMR1 PCDH18 PCDH7 PCOLCE2 PCP4 PDE5A PDGFC PDK4 PDZRN4 PGM5 PI15 PLCL1 PLEKHO2 PLN PLXDC2 POPDC2 PRICKLE2 PRNP PROK1 PRRG4 PRUNE2 PTGDS PTGIS PTGS2 PTN PYGM RARRES1 RASD2 RASL12 RBPMS2 RGS2 RHOB RND3 ROR1 ROR2 RPRM RSPO3 SACK1D SATB1 SCNN1A SEMA3E SEMA5A SERPINF1 SERPING1 SFRP1 SLC24A3 SLC2A3 SLC5A8 SMOC1 SMTN SOCS3 SORBS1 SPARC SPARCL1 SPOCK3 SPRY2 SRD5A2 SSPN STAC SYNM SYNPO2 SYTL4 TAGLN TCF21 TFF3 TGFBR3 THBS2 THSD4 TIPARP TNC TNS1 TP63 TPM1 TPM2 TRPC4 TSHZ2 VANGL2 VCAN VCL VWA5A WFDC2 ZCCHC24 ZFP36 ZNF185 ZNF532
